Gene lists read by software from the paper's tables and supplementary files (Rummagene). Names were converted to human gene symbols, whatever the organism studied; row order is not kept.

Genes (5): CTNNBL1 ACR C2 C4A C3
Column: molecules-23-02487.nxml--Dienophile
Caption: electric field facilitates the charge transfer and stabilizes the transition state. As listed in **Table 3**  The Mulliken partial charges (in a.u.) of all atoms shown in Figure 2 for the Diels–Alder reactions between cyclopentadiene and acrylonitrile (ACR), 1-4-naphthoquinone (NAP)ACRC2C3C4R1R2NAP

Paper: PMC6222833
